Paper: PMC10022075
Gene lists read by software from the paper's tables and supplementary files (Rummagene). Names were converted to human gene symbols, whatever the organism studied; row order is not kept.

Column: 40246_2023_470_MOESM2_ESM.xlsx-Supplementary_Table_13-nearest_gene
Caption: By assessing the **2**  Additional file 2: Table S1. Results with IVW method from primary analyses. Table S2. Results with MR-Egger method from primary analyses. Table S3. Results with weighted median method from primary analyses. Table S4. Measurements of horizontal pleiotropy in primary analyses. Table S5. Measurements of heterogeneity in primary analyses. Table S6. Detailed information of all SNPs in primary analyses. Table S7. Results with Wald ratios and IVW method from secondary analyses. Table S8. Results with MR-Egger method from secondary analyses. Table S9. Results with weighted median method from secondary analyses. Table S10. Measurements of horizontal pleiotropy in secondary analyses. Table S11. Measurements of heterogeneity in secondary analyses. Table S12: Detailed information of all SNPs in secondary analyses. Table S13. Detailed information of all SNPs in MR-BMA analyses. Table S14. Best models and corresponding posterior probabilities in MR-BMA analyses. Table S15. Causal effects of facial skin aging on metabolic traits from primary analyses with IVW method. Table S16. Direct effects of common risk factors on facial skin aging with Multivariable MR analyses
Genes (144): GPAM, TRIB1, BEST1, PINX1, ELAPOR1, MEF2B, CMIP, NCAN, HLA-DRB5, NOP9, ABCA1, IGF1R, SFN, PSORS1C1, INCENP, IGF2R, USP1, LIPC, NECTIN2, SPPL3, ZBTB17, NAT2, SLC22A3, MARCHF8, SYCP2L, ACOT8, JMJD1C, CBLC, SPC25, PPP6R2, PKD1L3, TTC39B, TIMD4, DGCR6, LPA, LRP1, EGFL7, CRYGS, MACF1, CYP2C9, AQP9, MAP6, SLC12A3, PPP2R3A, UBQLN1, DNAH10, SLC39A8, TRPS1, BCL3, BUD13, SGCD, RGS12, PDXDC1, ASRGL1, TMEM216, NIPSNAP3A, CRTAC1, SMARCA4, SOST, TMEM61, UGT2B17, TESMIN, SPC24, APOA4, CCND2, HMGCR, C1orf115, P4HA2, FADS3, APOB, PBRM1, NOL11, E2F3, TOP1, C18orf32, UBXN2B, MACROD1, SYT7, SCGB1D1, PTGDR2, R3HDML, PAFAH1B2, CEP112, KASH5, G6PC1, TMEM116, GALNT2, IGSF23, PLEKHH2, DDB1, AFF1, AKR1C8, CENPT, DUSP5, SYF2, ELOVL6, H4C2, NSMCE2, ZNF436, VEGFA, NPIPA1, SLCO1B1, COPG2, SCARB1, TNPO3, DBNL, FADS2, PSMG1, GRB2, DEF6, EXOC6, TTLL4, BCAM, SRPRA, CATSPER2, CHUK, MYO1H, UGT1A8, SEC31B, GRB14, UBXN4, SDC1, ACAA2, MICB, CRHR1, BAZ1B, SULT4A1, NPEPPS, LIN7C, SIK3, SLC5A6, SKI, CD320, FRK, CCDC171, SLC18A1, MAPT, LIPG, PPM1G, DNM3, LPL, CELF1, CSGALNACT1, DAGLA
